Gene lists read by software from the paper's tables and supplementary files (Rummagene). Names were converted to human gene symbols, whatever the organism studied; row order is not kept.

Genes (6): HOXA11 WWOX BRCA1 RASSF1 OPCML HOXA10
Column: v1.xml-Table_1-Gene

Paper: PMC2930033
